Source: Rummagene, which extracts columns of genes from supplementary tables. Genes are given as human symbols even where the study used another organism, and not in the table's order.

Genes (20): STAT5B PTEN SETD1B SMAD3 KRAS MDM4 ARID1B PIK3R1 ARID2 VHL PIK3CA PTPRD ERBB4 LRP1B PBRM1 APC BCL11B TP53 ATM ARID1A
Column: 41467_2024_51577_MOESM1_ESM.pdf-10-Unnamed_0

Genes (33): FBXW7 TP53 CDKN1B JAK1 KRAS CDK4 AKT2 VHL POLE CDKN2A STK11 BRAF PTEN RNF43 BRCA2 NOTCH2 PIK3R1 ARID1A EGFR NOTCH1 PIK3CA ATR CCNE1 FGFR2 PBRM1 MET IDH1 ATM NF2 SETD2 NF1 APC GATA3
Column: 41467_2024_51577_MOESM1_ESM.pdf-11-Gene

Genes (16): NRAS EGFR AKT2 FGFR2 TSC2 BRAF SMARCB1 RAD54L BRCA1 PIK3R1 ATRX STK11 RET PTEN FGF21 TP53
Column: 41467_2024_51577_MOESM1_ESM.pdf-12-Gene; 41467_2024_51577_MOESM13_ESM.xlsx-PARTNER_PBCP_cohort-Unnamed_1

Genes (42): NOTCH2 POLE ATM AKT2 NF2 ERBB4 CCNE1 ARID1B MET PBRM1 FGFR2 RNF43 MDM4 NF1 KRAS SETD2 ARID2 BRCA2 CDKN2A GATA3 FBXW7 EGFR ARID1A TP53 VHL PTPRD ATR STAT5B APC CDKN1B PIK3CA BCL11B SMAD3 PTEN STK11 BRAF CDK4 PIK3R1 IDH1 LRP1B SETD1B JAK1
Column: 41467_2024_51577_MOESM13_ESM.xlsx-Oxford_cohort-Unnamed_2

Paper: PMC11374794
